Source: Rummagene, which extracts columns of genes from supplementary tables. Genes are given as human symbols even where the study used another organism, and not in the table's order.

Genes (238): ADA ADGRE2 AK5 ALCAM ALDH2 ANO7 ANPEP AOAH AP1S2 APLN AR ARHGAP18 ARHGAP21 ARHGAP31 ARHGEF11 ATP1B1 ATP6V0A1 ATXN1 BIK BMPR2 BTG2 CAPG CBFA2T3 CBX6 CCDC175 CCL1 CD1B CD1E CD47 CD9 CDC42BPB CDK2AP1 CERK CLDN12 CLIP3 CLNK CNNM4 COBLL1 CPNE3 CPVL CRIM1 CRYBG3 CSPG4 CTNNBIP1 CTNND1 CTSW CUEDC1 CXXC5 CYP2E1 CYTH4 DBI DEFB1 DENND6B DPYSL3 DRC10 DSE DTX4 DYNLT5 ECM1 EEPD1 EFHC2 ELF4 EMILIN1 ETS2 EXOC3L2 FAM171A1 FGD6 FLNC FNBP1 GCSAML GLIPR2 GP9 GPR183 GRN GSDME GSR GSTM2 HLX HOXB2 HOXB3 HOXB4 HPCAL1 HTR1F ICAM3 IDH3A IL13RA1 IL17RA IL3RA ILDR2 IQSEC2 IRF8 ITGA11 ITGB5 ITGB7 ITM2A JAG1 JAK2 KCNK16 KCNK17 KCTD1 KCTD5 KIF6 KRT18 KRT8 LAMB3 LAT2 LCP1 LCT LILRA4 LPAR1 LPAR4 LRRC26 LRRC36 LRRC38 LST1 MAFK MAGIX MANSC1 MAPKBP1 MEF2A MEF2D MEGF10 MEIS1 MIF4GD MMP14 MMP2 MN1 MOB3B MPEG1 MPG MSR1 MTMR1 MUSK MYH11 MYH9 MYO1C NDST3 NEGR1 NKD2 NRP1 OBSL1 OLIG1 ORAI1 P2RX3 PACSIN1 PADI4 PAPLN PARVG PCCA PIK3AP1 PISD PKIB PLBD1 PLD3 PLD4 PLP2 PLXDC2 PLXNB2 PPM1J PREX1 PRKCD PRMT2IP PRTFDC1 PTGFRN PTPRM RAP1GAP2 RASSF2 RD3L REPIN1 RERE RFLNB RFX8 RHBDF1 RHBDL3 RNASE2 RPH3AL RPS6KA2 RXFP1 SASH3 SCHIP1 SCPEP1 SDS SELL SERPINE1 SERPINF1 SGSH SH3BP2 SHD SLC12A7 SLC1A4 SLC2A12 SLC38A1 SLC43A3 SLC44A1 SLC4A3 SLC50A1 SLC66A1 SLCO3A1 SNAI1 SNX10 SNX30 SPARC SPINK2 SPNS3 SRC STAB1 STARD13 STS SULF2 SUSD1 SYNJ2 TANC1 TGFB1 TICAM1 TLR6 TLR7 TMEM121B TMEM150B TMEM163 TMEM184A TMEM25 TMEM8B TNFRSF11A TNFRSF1B TNFSF13 TNFSF8 TNS3 TOP1MT TYROBP UNC93B1 VCL VOPP1 WDFY4 WWC2 XPNPEP2 ZC3H12C ZFP36L2 ZNF185
Column: oncotarget-08-43579-s002.docx-0-Gene_Name
Caption: on AML RNA-seq data [16], which includes 306 down-regulated genes and 290 up-regulated genes (**Supplementary Table 1**)

Genes (241): ABTB1 ACKR2 ACP6 ACSM1 ACSM3 ADGRB2 ADGRD2 ADRA2C ADRM1 AEBP1 AFDN AGPAT4 AKAP12 ALPL ANXA11 ANXA3 ARF3 ARHGEF12 ARHGEF25 ARID5B ASIC1 B9D1 BAG2 BCAM BCL9 BEX4 BHMT2 BIRC7 BMI1 BMP3 BMP4 BMP5 C20orf203 C2orf66 C3orf70 C6orf132 CABP4 CACHD1 CACNA2D2 CAMK2B CATSPERB CAV1 CCL18 CCL5 CCN2 CCR4 CD19 CD226 CD58 CD81 CDC42BPG CDK14 CEACAM19 CEACAM8 CFH CHDH CHST3 COL14A1 COL23A1 COL27A1 COL6A1 COL6A2 COL9A3 CPE CPNE7 CRMP1 CROCC CSF1 CSRP2 CXCL12 CXCL6 CXorf65 CYSLTR2 DAAM2 DBN1 DDAH1 DDIT4L DENND2B DKK2 DLL3 DNAH8 DNAJC12 DOCK6 DOK6 EBI3 EDN1 EFCAB8 EFS EGFL6 EIF5A2 ELOVL7 EMID1 EMP2 ENPP4 ERVFRD-1 EVC EVC2 FBLN5 FBXO32 FKBP14 FNDC11 FOXC2 FOXL1 FOXP4 FTCD GJA4 GLCCI1 GPM6B HCAR1 HDX HIP1R HOMER1 HS3ST3A1 IGF1R IGSF1 IGSF10 IL17RC IL5RA INO80C IRF5 ITGB4 JAG2 JMY KALRN KCNMA1 KIF21A LAMB4 LAX1 LDLRAD3 LHX6 LOXL1 LPIN3 LRATD2 LRP3 LRRC70 LRRN1 MAB21L4 MBOAT2 MCF2L MGLL MYO18B MYO6 MYRF NCAM1 NCKAP1 NOL4L NR5A1 NR6A1 NRBP2 NRCAM NT5DC3 NUAK1 OLFML2A P2RX5 PAK6 PALM PAPPA PARD3B PCBP4 PCNX2 PCSK5 PDGFD PELI2 PGPEP1L PIK3R3 PLCB4 PLCG1 PLCL1 PLEKHA8 PLEKHB1 PLXNB3 PODXL2 POU4F1 PRAME PRRT4 PRXL2A PTPRB PTPRN2 PTX4 RAB3C RAB3IP RANBP17 RASAL1 RASGRF2 RASSF8 RBFOX3 REEP2 RGS10 RNF112 RNF215 ROBO1 RTKN2 RUNX1T1 SAMD14 SBK2 SBK3 SELE SERPINE2 SFMBT1 SH3PXD2B SHE SIPA1L2 SLAIN1 SLC16A1 SLC22A31 SLC25A27 SLC2A7 SLC5A10 SLC75A1 SLC7A10 SMPDL3B SNPH SRPX SYNE2 TANC2 TBX2 TBX4 TC2N TCAF2 TCN1 TDRD10 TEAD1 TGFBR3 TINAGL1 TMEM44 TNFAIP2 TNFSF11 TRIM32 TRO TSPAN15 UBE2E3 UGT2B28 VEGFA VGLL3 VLDLR WDR35 WIPF3 ZFP92 ZHX2 ZNF358 ZNF662
Column: oncotarget-08-43579-s002.docx-0-Gene_Name_1
Caption: on AML RNA-seq data [16], which includes 306 down-regulated genes and 290 up-regulated genes (**Supplementary Table 1**)

Genes (43): AFDN ARID5B ATP1B1 BEX4 BMI1 BMP4 CBFA2T3 CCL1 CCL5 CCN2 CD226 CD47 CD81 CD9 CFH CSPG4 CXCL12 CXXC5 DLL3 EDN1 ETS2 HOXB2 HOXB3 HOXB4 IGF1R IL3RA ITGB4 ITGB5 JAG1 JAK2 LAT2 MEIS1 MN1 MYH11 MYH9 PRAME RNASE2 RUNX1T1 SPARC STS TLR7 TYROBP VEGFA
Column: oncotarget-08-43579-s002.docx-1-Protein
Caption: on AML RNA-seq data [16], which includes 306 down-regulated genes and 290 up-regulated genes (**Supplementary Table 1**)

Genes (224): ACP6 ADA ADRA2C ADRM1 AFDN AKAP12 ALDH2 ALPL ANXA11 AP1S2 APLN AR ARF3 ARHGAP18 ARHGAP21 ARHGAP31 ARHGEF11 ARHGEF12 ARID5B ATP1B1 ATP6V0A1 ATXN1 B9D1 BAG2 BIRC7 BMI1 BMP4 BMPR2 BTG2 CACNA2D2 CAMK2B CAV1 CBFA2T3 CBX6 CCL5 CCN2 CCR4 CD19 CD1B CD47 CD81 CD9 CDC42BPB CDK14 CDK2AP1 CERK CFH CHST3 CLNK COBLL1 COL14A1 COL6A1 COL6A2 CPE CPNE3 CPVL CRMP1 CROCC CSF1 CSPG4 CTNNBIP1 CTNND1 CUEDC1 CXCL12 CXCL6 CYP2E1 CYSLTR2 CYTH4 DBI DBN1 DDAH1 DOCK6 DPYSL3 DTX4 ECM1 EDN1 EFHC2 EFS EIF5A2 EMILIN1 ETS2 EVC2 FBXO32 FLNC FNBP1 FNDC11 FOXC2 FOXL1 FOXP4 GPR183 GRN GSR GSTM2 HCAR1 HIP1R HLX HOMER1 HOXB4 HPCAL1 HS3ST3A1 HTR1F IDH3A IGF1R IL17RA IL3RA IL5RA INO80C IRF5 IRF8 ITGB4 ITGB5 ITGB7 JAG1 JAG2 JAK2 JMY KALRN KCNK16 KCNMA1 KCTD5 KIF21A KRT18 KRT8 LAMB3 LAT2 LCP1 LHX6 LPAR1 LPAR4 LPIN3 MAFK MAGIX MAPKBP1 MCF2L MEF2A MEF2D MEIS1 MMP14 MMP2 MPG MUSK MYH11 MYH9 MYO1C MYO6 NCAM1 NCKAP1 NDST3 NKD2 NR5A1 NRCAM NRP1 NUAK1 OBSL1 OLIG1 PACSIN1 PAK6 PALM PAPLN PCBP4 PCCA PCSK5 PELI2 PIK3R3 PISD PLCB4 PLCG1 PLD3 PLXNB2 PRAME PREX1 PRKCD PRTFDC1 PTPRB RAB3C RAB3IP RASGRF2 RASSF2 RASSF8 REPIN1 RERE ROBO1 RPS6KA2 RUNX1T1 RXFP1 SCHIP1 SDS SELE SERPINE1 SH3BP2 SIPA1L2 SLC16A1 SLC38A1 SNAI1 SNX30 SPARC SRC STARD13 SYNE2 SYNJ2 TANC1 TEAD1 TGFB1 TICAM1 TINAGL1 TLR7 TMEM25 TNFRSF11A TNFRSF1B TNFSF11 TNS3 TOP1MT TRIM32 TRO TYROBP UBE2E3 UGT2B28 UNC93B1 VCL VEGFA VLDLR WDR35 WIPF3 ZNF662
Column: oncotarget-08-43579-s002.docx-2-Target_Name
Caption: on AML RNA-seq data [16], which includes 306 down-regulated genes and 290 up-regulated genes (**Supplementary Table 1**)

Genes (218): ABTB1 ACKR2 ACSM1 ACSM3 AEBP1 AGPAT4 AK5 ALCAM ANPEP ANXA3 AOAH ARHGEF25 ASIC1 BCAM BCL9 BEX4 BHMT2 BIK BMP3 BMP5 C20orf203 CABP4 CACHD1 CAPG CATSPERB CCL1 CCL18 CD1E CD226 CD58 CDC42BPG CEACAM8 CHDH CLDN12 CLIP3 CNNM4 COL23A1 COL27A1 COL9A3 CPNE7 CRIM1 CRYBG3 CSRP2 CTSW CXXC5 DAAM2 DDIT4L DEFB1 DENND2B DENND6B DKK2 DLL3 DNAH8 DNAJC12 DOK6 DSE DYNLT5 EBI3 EEPD1 EGFL6 ELF4 ELOVL7 EMID1 EMP2 ENPP4 ERVFRD-1 EVC FAM171A1 FBLN5 FGD6 FKBP14 FTCD GJA4 GLCCI1 GLIPR2 GP9 GPM6B GSDME HDX HOXB2 HOXB3 ICAM3 IGSF1 IGSF10 IL13RA1 IL17RC ILDR2 IQSEC2 ITGA11 ITM2A KCNK17 KCTD1 KIF6 LAMB4 LAX1 LCT LDLRAD3 LILRA4 LOXL1 LRATD2 LRP3 LRRC26 LRRC70 LRRN1 LST1 MAB21L4 MBOAT2 MEGF10 MGLL MIF4GD MOB3B MPEG1 MSR1 MTMR1 MYO18B MYRF NEGR1 NR6A1 NRBP2 NT5DC3 OLFML2A ORAI1 P2RX5 PADI4 PAPPA PARD3B PARVG PDGFD PIK3AP1 PKIB PLBD1 PLCL1 PLD4 PLEKHA8 PLEKHB1 PLP2 PLXDC2 PLXNB3 PODXL2 POU4F1 PPM1J PRMT2IP PRRT4 PRXL2A PTGFRN PTPRM PTPRN2 RANBP17 RAP1GAP2 RASAL1 RBFOX3 RD3L REEP2 RFLNB RGS10 RHBDF1 RHBDL3 RNASE2 RNF112 RPH3AL RTKN2 SASH3 SCPEP1 SELL SERPINE2 SERPINF1 SFMBT1 SGSH SH3PXD2B SHD SHE SLAIN1 SLC12A7 SLC1A4 SLC25A27 SLC2A12 SLC43A3 SLC44A1 SLC4A3 SLC50A1 SLC66A1 SLC75A1 SLC7A10 SLCO3A1 SMPDL3B SNPH SNX10 SPINK2 SPNS3 SRPX STAB1 STS SULF2 SUSD1 TANC2 TBX2 TBX4 TC2N TCN1 TGFBR3 TLR6 TMEM121B TMEM184A TMEM44 TMEM8B TNFAIP2 TNFSF13 TNFSF8 TSPAN15 VGLL3 VOPP1 WDFY4 WWC2 ZC3H12C ZFP36L2 ZHX2 ZNF185 ZNF358
Column: oncotarget-08-43579-s002.docx-2-Target_Name_1
Caption: on AML RNA-seq data [16], which includes 306 down-regulated genes and 290 up-regulated genes (**Supplementary Table 1**)

Genes (23): ADRA2C APLN ATP1B1 BMI1 CCL5 CCN2 CCR4 CD47 CXCL12 CXCL6 EDN1 ETS2 HCAR1 HTR1F IGF1R ITGB5 JAK2 LPAR1 MYH11 MYH9 TLR7 TYROBP VEGFA
Column: oncotarget-08-43579-s002.docx-6-Proteins
Caption: on AML RNA-seq data [16], which includes 306 down-regulated genes and 290 up-regulated genes (**Supplementary Table 1**)

Paper: PMC5522171
